Source: Rummagene, which extracts columns of genes from supplementary tables. Genes are given as human symbols even where the study used another organism, and not in the table's order.

Genes (6): ACKR2, CENPX, DIO2, DIO3, MAB21L3, UBA7
Column: main.nxml--Device
Caption: For the LDs available in the dataset, **Table 2**  Loop detectors description. MPT=Motorized Personal Transportation; PT=Public Transportation, D=Loop detectorD1D2D3D4D5D6D7D8D9D10

Paper: PMC10139941
